Paper: PMC12567641
Gene lists read by software from the paper's tables and supplementary files (Rummagene). Names were converted to human gene symbols, whatever the organism studied; row order is not kept.

Column: CNR2-8-e70372-s004.xlsx-Table_S1-Additional_file_1_Table_S1_The_gene_list_of_19_cuproptosis-related_genes_and_464_ferroptosis-related_genes
Genes (110): P4HB, HSF1, FDX1, GCLC, FNDC5, AKR1C2, SLC40A1, SLC31A1, GCH1, ALDH3A2, GCSH, LIPT1, FXN, SUV39H1, NQO1, CD44, RB1, FTL, BMAL1, PDHA1, HSPB1, ACOT1, CHMP6, AKR1C1, CISD2, STAT3, MT1G, FH, NT5DC2, CA9, HIF1A, SREBF2, CAV1, ATF2, FZD7, RRM2, PDHB, DAZAP1, PLIN2, ATP7A, CHAC1, MUC1, JUN, DLD, AKR1C3, CDKN2A, SIRT3, RPTOR, VDAC2, GPX4, LIPT2, SQSTM1, PLA2G6, NFS1, CBS, HCAR1, ATP7B, TF, LAMP2, PRDX6, CISD1, CDH1, HSPA5, FTMT, SESN2, HMOX1, ACSL3, STK11, PROM2, DLST, ISCU, LIAS, MTF1, FANCD2, CDKN1A, ATF4, AIFM2, NF2, NEDD4L, PTGS2, NR4A1, GLS, SLC7A11, PIK3CA, FADS2, FTH1, SRC, HELLS, DBT, SREBF1, CHMP5, PIR, TMBIM4, SCD, TFRC, NFE2L2, BCAT2, BRD4, PML, SLC3A2, ENPP2, ZFP36, DLAT, SLC16A1, MTOR, NLRP3, TP53, TP63, OTUB1, PARK7

Column: CNR2-8-e70372-s004.xlsx-Table_S1-Unnamed_2
Genes (104): GSTM1, GDF15, KLHDC3, PTPN18, TFAM, TMSB4X, PARP1, DHODH, PANX2, KDM4A, PEDS1, PROK2, PDSS2, RICTOR, MPC1, MLST8, LCN2, PARP15, GOT1, PARP10, NCOA3, FGF21, SIRT2, PDK4, KDM3B, ADAMTS13, TERT, PARP2, BRD2, ENO3, EZH2, PARP14, PARP3, CAMKK2, PARP6, SIRT1, RELA, G6PD, CREB3, CREB1, PARP12, COPZ1, TFAP2A, ETV4, PARP4, MARCHF5, SIRT6, CDC25A, MS4A15, IDH2, VCP, SOX2, TYRO3, PARP8, CREB5, MGST1, PRDX1, ASAH2, TXN, DECR1, PPP1R13L, PPARA, MTF1, CP, PRKAA2, GALNT14, PRR5, ABHD12, CISD3, GLRX5, ARF6, ABCC5, IL6, PARP9, AKT1S1, SIAH2, NR5A2, CHMP1A, USP35, BRD3, VDR, PARP16, BEX1, NEDD4, ADIPOQ, ECH1, AR, NUPR1, PPARD, TMSB4Y, KIF20A, MEF2C, SRSF9, NOS2, SMPD1, TRIB2, FURIN, SENP1, RBMS1, BRDT, AHCY, FABP4, MAPKAP1, PARP11

Column: CNR2-8-e70372-s004.xlsx-Table_S1-Unnamed_4
Genes (116): GABARAPL2, HILPDA, BECN1, ABCC1, NOX3, AQP3, ALOX15B, ANO6, CDO1, RARRES2, BID, PHKG2, ATP5MC3, CYB5R1, PEBP1, ELOVL5, CARS1, USP11, ULK2, NCOA4, CTSB, ATG7, TFR2, TAFAZZIN, HRAS, TGFBR1, SAT1, SOCS1, ATG3, MAPK14, DUOX1, NOX1, ALOX5, HMGB1, LPIN1, ATM, ALOX15, EPAS1, AQP8, MTDH, TNFAIP3, USP7, CD82, PEX10, MAP1LC3A, AQP5, WIPI1, KEAP1, SLC1A5, YY1AP1, FBXW7, DUOX2, LPCAT3, NOX5, FADS1, PEX12, IDH1, WIPI2, IL1B, ALOX12, DNAJB6, NR1D1, PRKAA1, SLC38A1, BACH1, IREB2, TBK1, GLS2, NOX4, IFNG, ATG4D, GPAT4, ACVR1B, RPL8, LONP1, CYBB, ATG13, KRAS, PTEN, MAPK3, AGPAT3, EMC2, FLT3, NR1D2, ATG5, MIOX, ACO1, ATG16L1, ACSL4, BRPF1, MAPK9, CHP1, CS, SNX4, DPP4, EGLN2, BAP1, GABARAPL1, TLR4, MAPK8, SCP2, ALOXE3, POR, ACSF2, ATF3, ZEB1, MYB, PANX1, EGFR, ELAVL1, ALOX12B, MAPK1, NRAS, PGD, ULK1, CDKN2A

Column: CNR2-8-e70372-s004.xlsx-Table_S1-Unnamed_6
Genes (103): MICU1, MYCN, ACADSB, FOXO4, IDO1, CPEB1, IFNA13, IFNA8, SNX5, TTPA, IFNA10, YTHDC2, IFNA17, COX4I2, GJA1, KDM5A, MFN2, AMN, IFNA5, IFNA6, CYP4F8, TIMP1, IFNA16, LIFR, NDRG1, TSC1, MIB1, MAP3K14, MIB2, SMG9, SMAD7, SLC39A7, BRD7, STING1, MLLT1, AEBP2, SLC39A14, YAP1, PGRMC1, DLD, PEX6, WWTR1, AGPS, SELENOI, ACSL1, SLC11A2, TRIM46, SNCA, CIRBP, DPEP1, MDM2, INTS2, DDR2, SLC25A28, IFNA14, GRIA3, TOR2A, TGFB1, LGMN, OSBPL9, CLTRN, IFNA4, TRIM21, LYRM1, CGAS, TIMM9, PTPN6, KMT2D, CYGB, IFNA2, IFNA21, METTL14, CFL1, LIG3, MAP3K11, MDM4, PHF21A, CCDC6, FAR1, IFNA7, HDDC3, PRKCA, PPARG, CDCA3, MTCH1, PEX3, ADAM23, IFNA1, POM121L12, KDM6B, QSOX1, MMD, DCAF7, KLF2, LCE2C, GSK3B, EGR1, GSTZ1, TRIM26, KDM5C, PAQR3, PEX2, PIEZO1

Column: CNR2-8-e70372-s002.xlsx-DEGs-gene
Genes (185): VDR, PHKG2, ENO3, MLLT1, ABHD12, TERT, NOX4, CREB5, ADAMTS13, PANX1, PPARD, LIG3, PRDX1, INTS2, GSK3B, PARP1, LPCAT3, ELAVL1, SLC7A11, ATG16L1, IL1B, RARRES2, SMG9, FXN, SCD, TFAP2A, MYB, HSPA5, TP53, SRSF9, PIR, ACSL1, EZH2, SLC1A5, GPX4, CP, MS4A15, PEX3, BEX1, AMN, ABCC1, AEBP2, JUN, SLC11A2, CA9, ADIPOQ, SOCS1, WIPI2, CGAS, MDM2, PIEZO1, PML, GABARAPL1, CDC25A, SMPD1, PGD, SCP2, CHP1, CD82, ACSL4, PTGS2, NR1D1, ENPP2, PROM2, LIFR, FANCD2, ANO6, LPIN1, ELOVL5, HELLS, PRKAA2, AR, DHODH, NQO1, PDK4, AQP5, SESN2, FADS2, GLS, AKR1C2, LCN2, IDH2, CDCA3, GLS2, KIF20A, DDR2, MT1G, CAV1, HMOX1, CDKN2A, DUOX1, ZEB1, GRIA3, IL6, GSTM1, COPZ1, PEX10, LONP1, CD44, FOXO4, PARP8, MLST8, MTDH, EPAS1, SUV39H1, TGFBR1, CARS1, USP35, CDKN1A, TFRC, ACSF2, CISD2, TRIM46, ETV4, NEDD4, GCSH, G6PD, MDM4, FLT3, HSF1, NOX1, PANX2, NEDD4L, PRDX6, PARP2, TYRO3, AHCY, LIPT2, TRIB2, PPP1R13L, SENP1, MEF2C, TFR2, MIOX, KDM5C, RRM2, RPL8, MPC1, TIMM9, HRAS, AQP8, GPAT4, CTSB, GDF15, FADS1, MIB2, NCOA4, NDRG1, WWTR1, PARP10, IFNG, RB1, TFAM, CHAC1, ATP7B, HMGB1, FNDC5, CLTRN, NF2, LYRM1, HILPDA, MAPK3, NR5A2, BID, SNCA, TIMP1, CPEB1, NT5DC2, CYP4F8, CDO1, FABP4, PARP14, SMAD7, DPEP1, SLC3A2, PEDS1, DAZAP1, NFS1, BRD7, AKR1C3, PARP6, HCAR1, ALOXE3, MYCN, YAP1
